Source: Rummagene, which extracts columns of genes from supplementary tables. Genes are given as human symbols even where the study used another organism, and not in the table's order.

Genes (258): P2RX5, RFX7, OSGEP, SERINC5, RABGEF1, INKA1, YPEL2, ZNF416, RPS6KL1, ASAP1, NOP53, CCL22, LRRC61, BEX3, PDLIM4, HELB, KCNA4, GBP2, PTTG1IP, DOK2, DIP2A, ALKBH2, SOCS1, MLF1, OR6S1, FAP, FOS, PFDN5, SYCP2L, SRP72, SRRM2, NOC4L, HIPK4, ASPNAT, RAP2C, ELAC2, MELTF, ITK, ZNF786, SLN, CRYZ, SELP, HEMK1, PHF10, CNKSR3, APPBP2, SYBU, ARFIP1, HDC, ATXN7, APOBEC3C, SLC22A15, ETNK1, FCMR, PSMG2, NMU, KDM5A, GAB3, BRD2, CHRNB1, CCND3, ASB13, GSX1, NPC2, CDC14B, OTOR, SLC35A4, AHI1, NDFIP1, FAF1, ATP6V0E2, JADE3, MEF2C, IRGM, PRKAG3, P4HTM, NTNG2, PHETA2, PTH2R, KLHDC1, NCF2, NDUFA6, EPS8, FH, CELA3B, H2BC21, STIP1, FOXP3, IFITM10, PRPF38B, ZBTB48, SLC10A6, TMEM45A, MANEA, H1-5, VPS25, S1PR3, KY, MAL, ROS1, DPH5, AMER2, FAM89B, ZNF93, MTERF1, PTGS2, CYP1A2, IFRD2, ERI3, MRPL27, FAM47C, ITPR2, NRDC, PLCB2, UBE2E2, S100A1, WDR81, ATP6V1A, CXCR6, ENO4, TFAP2D, DTX1, PRICKLE2, PRKX, ATP1B4, GPR137, TSC22D1, ZNF638, FAM53C, MLH1, MAST2, RUNX3, NFIL3, IFI30, SHROOM4, NGLY1, PRAMEF10, GADD45G, SPARC, CTBS, GAB1, HEATR5A, LBX1, S100A4, RTF1, MLX, C1QL2, MCM9, OSBP, CCP110, TNFAIP3, TCF20, RHOA, WNT3, DPT, PLA2G7, HAP1, SECISBP2L, OPTC, DSCC1, RPL31, PARP3, VSTM5, CPOX, LIN9, CCT5, FBXO9, FKBP8, FGGY, CCL4, MRPS16, PSMB11, EMP1, GEM, CDCA3, IL18RAP, BLNK, SPCS2, PRMT2IP, ZFYVE16, NCF4, DIPK2A, RGL3, GLT8D2, HSPA1B, DENND11, RNF20, ABL2, EZH2, TAX1BP3, RAD51, GIT1, PEAK1, PAPOLG, ZDHHC2, LBR, NSD2, BCL6, SLC25A23, PLEKHB1, OR2F2, ZNF44, CTSE, CTCF, UBE2D1, CMTM6, MYOF, UBAC2, NFKBIZ, CXXC1, SHOX2, MYO1E, ANKMY2, LASP1, ACVRL1, CIP2A, NISCH, MLH3, LIG4, NUP42, ZMYM3, MIMS1, NSF, CD58, ZNF710, TBC1D4, EIF4EBP1, NOP2, LYL1, TNFRSF10B, HP1BP3, MIX23, CENPQ, PPIC, RAB2B, NIT2, PXMP2, YES1, ATP1B3, KCTD2, CD80, SLC17A5, ORC1, DAB2IP, ATP6V1H, UPF3B, SLC2A3, NME4, MAGEB5, SAMSN1, OGFR, MSH3, ATP1B1, EIF3J, MATN2, FN3K, RBM45, AQP2
Column: 41467_2021_22975_MOESM7_ESM.xlsx-4_Genesets_used-Unnamed_183
Caption: the core eTreg cell genes, including BATF, CCND2, CCR8, TNFRSF18, and VDR, (Supplementary Data **4**)  Supplementary Data 4

Genes (259): PLB1, GLRX3, CRYBA2, VAMP5, COQ8B, NCOR2, POLR3E, PRKCSH, MYH11, POLB, NFKB2, P2RY10, SLC33A1, DKK4, ZFP57, ACAA2, PRDX3, ITGB3, MAVS, DNASE1L1, ZNF22, PITPNM2, MED22, C11orf24, WDR37, BLTP2, PSMC3, NFATC2IP, FMN1, B3GNT5, NECAB1, ABHD16A, ICA1, REPIN1, PTPRM, CCDC82, RAP1GAP2, HOXB7, KCNK13, CTSZ, ITPK1, NDRG4, TOLLIP, HNRNPA2B1, MELK, AKAP7, GRAMD4, ARPC5, PRKAG3, SLC2A3, REG1A, NKX2-6, DCUN1D2, SMAD7, TGFBR1, FBRSL1, ADH1C, DCUN1D4, NRG4, CNGA3, MCUB, LRRC31, LYSMD2, PPIL2, CPT2, MLLT10, SLC35A1, SNTB2, RDH5, ZSCAN18, HERC6, CAPN2, MCM7, SHLD2, INSM2, NPHP4, ARHGAP22, NUF2, ESPL1, ACTR10, MX2, GPR3, NALCN, AZIN2, RAD17, MCM10, UBALD2, ANK3, SIAH1, MYO1A, LAPTM4B, EDF1, GPX2, ANOS1, IL31RA, COX7A2L, RFLNB, PTPN6, DDX10, CLIP1, PRMT2IP, PYHIN1, KIF15, MRPL39, SLC35E2B, RORA, NCBP2AS2, FHIP1B, ATXN3, C11orf97, FAM133B, PSMA2, GNB4, ZNF493, ADD1, PENK, OLFM2, MTRF1L, NCOA1, SLC35A4, MFNG, UROS, TSPYL2, RANBP6, NOL12, RPL5, BRWD1, EHD1, PNP, PUS7, ETNK1, FBXO32, C21orf91, ST7, SPPL2A, CENPW, TNP2, TFDP1, CDK4, MRPL23, IFT56, P2RX4, EGR3, CTSD, GPR155, ORC3, KCTD7, CRYAB, UNC119B, ACOT9, BID, B4GALT3, SERTAD1, CD28, H2BC1, UCP2, KIF18A, ZNF544, CSF2, NUP62, PURG, ID2, CETP, ASAH1, PUS10, CSNK1E, TUBA3C, CDCA5, HIF1A, CBX7, RNF19A, MTMR3, SNX9, FAM50A, ZFP36L2, MTRES1, CHPF2, FAM81A, VCF1, DNAH7, CNIH4, SCNN1G, HSPA1L, ASCC1, PSRC1, CCNI2, FAM47A, ABLIM3, ADAM9, ERLN, ESYT2, TRAF1, GPR15, HLA-F, SPIN4, ABHD6, IFNGR2, FAM78A, LIG1, EEA1, CD96, EXO1, SLC2A11, GP1BB, TNFRSF1A, LASP1, COL6A1, KDM4A, FGF20, ZNFX1, ZNF24, TLX3, ABL1, ACOX2, ARHGAP31, KATNAL1, JAG2, GJD2, INSL6, MTMR7, PFN2, ITGA2, SPP1, RHAG, CANX, RASGRP4, IL10RA, GRAP2, KXD1, HIVEP3, MGA, LRRC46, PTMS, ST6GALNAC1, AGPAT3, TNMD, NFIX, ETS2, RAB40C, IFT74, PSMD14, FPGS, CXCL10, TPGS2, PARD6A, PLBD1, HNRNPA1, BBS1, RMDN2, LEPR, COPZ2, TTC4, BIRC5, ENPP1, PSD3, TM4SF5, MIF, KLK7, CDC37
Column: 41467_2021_22975_MOESM7_ESM.xlsx-4_Genesets_used-Unnamed_184
Caption: the core eTreg cell genes, including BATF, CCND2, CCR8, TNFRSF18, and VDR, (Supplementary Data **4**)  Supplementary Data 4

Genes (255): FNDC3B, AP3B2, MRPL41, ACTG2, SIRAL1, TMEM107, HMX2, WDR77, STAM, CREM, SLC3A1, PRG3, GPR39, FRAT2, TMLHE, DUS2, CADM1, RBKS, MLIP, IDI1, ITGA4, PRDM1, RXFP2, POMP, PTPN21, BLTP1, ALCAM, FAM47C, RIT1, IFI44L, PIK3R5, CA2, CNOT12, PTPN7, TTC5, AKR1C1, ENTPD1, CSNK1E, GPC4, TOR1AIP2, BORCS7, LCMT2, SP7, CYB5R4, NPC1, ADAMTSL5, MIOX, PDE10A, FCHSD2, DRAXIN, ADCY1, P2RX4, CCDC22, DNAH8, ARRDC2, PHACTR1, SGCD, RHOD, TRIM72, ANTXR2, ESRRA, CHD8, PXK, SYNE3, NFE2, ABHD8, COL13A1, ACACA, ALLC, ZNF740, JMJD8, CPLANE2, TRMT1L, TMPRSS6, RIPOR2, STT3B, NECTIN4, TC2N, SQSTM1, TACSTD2, SLC28A2, TMBIM1, ST6GAL1, STOML2, USP13, SCO2, GPX4, RFC3, KCNMB1, WWP2, ANXA4, MYADM, TIMM23, HBEGF, PAPOLG, BBX, C5orf34, NDFIP2, HNF1B, HDAC1, EPYC, CD3G, TAPT1, GDAP1L1, ARAP2, CDKN3, XPO7, CELF1, FAM3B, ARHGAP45, CLCN4, SGPP1, STRBP, ZNF665, MAGOH, CALR, AQP1, FASLG, RAB7A, PADI4, ST8SIA1, CREBL2, GUCA1A, SPX, TLCD3B, AHRR, LMO4, ZSCAN12, HSPA6, TPST1, ZNF324B, KLF4, NUSAP1, TMEM17, TRPM6, VARS2, TMED8, BACE1, ZMYM1, RNF180, KMT2C, FOXN1, LFNG, BSPRY, NAA20, PLA2G4F, FAAH2, KIAA0930, PIM1, SEPHS2, C9orf40, PRKAR2A, MCTS1, GPSM2, FSIP1, RHOH, NUB1, OTOR, STAT1, MAPK11, CCL22, TNFRSF10B, IFI30, TDRD1, TSPOAP1, KRT7, MAGED1, PPIG, PDZD11, SDCBP, MGA, RBM48, PPP1R16A, CD2AP, C8orf58, NRP1, TMEM109, QPCT, SCGN, MKRN3, PRICKLE1, ZMYM4, MCCC2, LY75, GADD45G, SLC30A2, BMAL1, TRIM33, EFHD2, PIK3CG, TCN2, RNF19B, SDR39U1, ABHD13, AMMECR1L, SECTM1, GADD45B, ARNT, CTPS1, SSB, BMPR1A, CSTF2T, NFKBIB, ING5, ZC3H12C, P2RY1, KCNMB2, ATF4, ELF4, MORF4L2, ARPC5L, KDSR, PSMA6, FBXL14, NCF4, CDC25B, NCKAP1L, TPI1, EHD1, TINCR, BACH1, OXCT1, BANF1, CKAP4, PI16, SEPTIN10, TMBIM4, TPCN1, APPL2, TCAF2, SLC35F6, MAN1A2, TMEM218, AIFM2, FIS1, KRT34, CTNNA1, PSMA1, MAPRE2, CHST12, DENND4A, PPP1R21, HLA-DMA, FAM117A, RNF113A, NECAP1, SLC39A14, BCAS2, PSMG2, TET2, ETFB, PAK5, RAD9A, PRKAR1B, REM2
Column: 41467_2021_22975_MOESM7_ESM.xlsx-4_Genesets_used-Unnamed_185
Caption: the core eTreg cell genes, including BATF, CCND2, CCR8, TNFRSF18, and VDR, (Supplementary Data **4**)  Supplementary Data 4

Genes (258): ATP2A3, MMP10, COMMD8, FOSL1, ZNF141, PTP4A1, FSIP1, UBAP2L, PDIA6, KLHDC2, SGO2, HNRNPA2B1, TBX6, RGS1, PLA2G2A, PEA15, REL, ZNF562, EIF2B5, WARS1, IL33R, CHMP2A, SELENON, C18orf32, FSAF1, MPP2, MPI, FAM32A, RNF217, CYP1B1, IMPDH2, RECK, WNT1, PNPT1, SMC1A, ADPGK, BORCS6, SNX33, BTG1, EIF2AK2, PRKD2, MAP1LC3B, PSMA6, FAM227B, CELF1, ST6GALNAC5, ZDHHC8, CPLANE1, NEMP2, PPP4R2, RYK, MRPL19, ST3GAL6, BCKDK, DNAJC11, IRF9, HECA, RND2, CCPG1, ADGRL1, EHMT2, CYBRD1, SVEP1, COL5A2, POLE3, RBM41, CCT6A, PTPRCAP, SUSD6, MAGED2, OR5P3, DUS4L, MND1, TNFRSF13B, ENTPD4, FEN1, JUNB, PRDX4, CUTC, ELOVL6, S1PR1, TCF7, DENND11, TENT5A, PAWR, KREMEN1, PLCB4, MYO7A, NCR1, TUBB6, ATG4C, RAP1GDS1, BIN3, STAMBPL1, SLC15A3, MTERF1, SLC2A13, INPP5K, SLAMF8, CDK1, RAP1GAP, PRDM1, KIAA0040, SMCO4, ENTREP1, GCH1, SQSTM1, GABRA2, GABARAPL1, MYT1L, DZIP1, TTC7B, GALNT12, KLHDC4, IPO5, FBXL16, GIMAP4, QTMAN, CDK8, P2RY13, NCALD, C8orf76, TMEM106C, EPPK1, TANGO2, RNPC3, NUMB, DLX6, SMARCAD1, NEK2, RUNX2, HNMT, RNF121, SCG5, TMOD3, MCM2, CMKLR1, RGS2, OAS1, FASTK, FPR3, ADAMTS18, GPR65, HDAC3, TIAL1, NPRL3, ZFP36L2, GPI, EXOSC1, METTL1, FST, GLRX2, GPC6, INTS11, ZDHHC23, HBP1, CRYBG3, PRICKLE1, AGRN, MBD2, TRIM34, TRIM26, PLCL2, MT2A, PSME2, PTPRF, GRIPAP1, STAM2, NOP16, LGALS3BP, PASK, KIAA0232, TXK, CDKN2C, RASGRP3, ATP5F1A, COL6A1, MTM1, TCEA1, MTAP, ERI2, JCHAIN, PKHD1, FSCN2, AREG, GFPT1, EML1, CD93, SLFN12L, LYPLAL1, HSPD1, CBFB, PPP5C, RRAD, UBXN11, FAM9A, EDC3, GIT2, LAMP1, AURKA, PARP3, ANXA5, SBF1, PUM2, EIF4H, EHD1, PLOD3, RPL19, BCOR, MVB12A, HERPUD1, IL17RA, MAP3K21, AIF1, ZRANB3, EIF2B3, HDAC9, ASPDH, TPRG1, LAMA4, PDZD2, NRAP, CRCP, SLC3A2, KGD4, STK26, SESN3, FEM1C, JUND, IER3, HIVEP1, BUD31, FGF6, MED20, FSTL3, GSX2, RMDN3, CIITA, PEX3, MCM10, METTL23, INPP5F, TLR1, CD44, DLC1, VOPP1, UBR5, DHX15, ERP44, ARL10, KCND2, CD82, RNF220, ERMP1, MEGF9, PDZK1IP1, KCTD3, STYXL1
Column: 41467_2021_22975_MOESM7_ESM.xlsx-4_Genesets_used-Unnamed_186
Caption: the core eTreg cell genes, including BATF, CCND2, CCR8, TNFRSF18, and VDR, (Supplementary Data **4**)  Supplementary Data 4

Genes (260): RNF113A, ATF7IP2, ADCYAP1, RCN2, PSMB5, CASP9, DGKD, COL26A1, ZNF777, ST6GALNAC1, SEMA4F, WSB2, KCNJ15, HPD, ARL5A, MATN2, TMEM132A, TBC1D4, IL13RA1, ASPM, ORC5, SACK1C, ACOX2, ASPNAT, FGF16, PRMT5, DDX11, FGF4, MZT2B, LLGL1, GADD45A, DTL, SLC37A2, PA2G4, ZNF189, MANF, ANGPTL2, ZNF184, SLC9B2, MSL2, TSN, PGAM5, PIGK, ZBTB46, EIF2B3, OGT, IL6R, TSPYL2, RAD51D, GCH1, SERTAD3, VEZF1, RASAL2, DUSP22, IL27RA, TNFRSF9, E2F1, DRG1, COMMD9, HMGN3, ITGAE, KLHL25, PIWIL4, PPP2R3C, HINT1, ACVRL1, LDHA, HES6, SPICE1, KHDRBS1, ZNF789, TRIM24, PSMA2, INPP1, QNG1, ACO2, PRPF18, PDK2, TTC17, ARG1, BTNL8, ELAC2, TBC1D24, TXNL4B, ANKRD10, MFGE8, RAB10, SEMA3G, RITA1, NUP58, POLQ, SEPTIN8, RDH5, ETFDH, H1-3, TOR1AIP1, GTSE1, CD47, PGM2, SQSTM1, MRPL33, FYRD1, CD24, AK5, G0S2, MELK, VASN, RIPPLY2, RBM6, EIF4G1, TOX, ZNF493, GRN, MPHOSPH9, ALOX5, FBXO46, EBF3, PLSCR1, CNN3, RSU1, CYP4A22, DAND5, LIAS, ZNF135, FBXL14, PRDX3, CYRIB, CP, CDKAL1, BMI1, CKS2, HPSE, TLR3, KIF13B, SURF2, PRR5L, XAF1, HK2, CLMN, SQOR, PTCH1, FHIP1B, ELMO2, SPRED1, PHF10, TCP10L, VPS39, OSTF1, PPP2R5A, ADSS2, EIF2AK3, STK17B, DUS1L, SLC24A3, PTK2B, SEPTIN4, CBFA2T2, PSMD14, GRIN3B, TPP2, SLC7A5, BCLAF3, NCS1, ZRSR2, ADAMTSL2, FASLG, SDF2, CBX1, DICER1, SLC22A4, CYP2D6, GRIA4, CD86, PDCD2, CKS1B, SEC61A1, KDM7A, CCDC167, POMP, KCTD12, JCHAIN, SDCCAG8, MMD, HROB, MAPK3, DPYSL4, PDE4A, NIPA2, MET, PLAAT3, SIM1, IGFBPL1, D2HGDH, SOCS2, ARHGAP20, PHC2, ATG4C, ARL2BP, RAB11FIP4, FUS, CRYBA4, RABGAP1, INTS6L, SPATA33, DRC1, PLEKHA5, PAM, CXCL3, LYN, MXD4, SEC14L1, SLU7, TECTA, MYO1D, ATP5F1E, KCNA1, VAV2, C1orf162, UEVLD, NETO2, ORAI1, NSG1, TIPE2, PTGFRN, UBR7, NPAS3, AP4M1, CYRIA, PAMR1, PALLD, BLM, SH3BGRL3, ST3GAL6, USP3, CARD6, STX8, ZC3HAV1, PHF11, NFE2L3, SEC24A, EXT2, TMEM63B, AKR1A1, ID2, CASP6, CDH23, COL6A3, NAB1, PTPRJ, RSL24D1, KIAA1217, MMP14, MACROH2A2, GAS6, CDK2AP1, FTO, NUP85, RAB4A, BPHL, TMEM269
Column: 41467_2021_22975_MOESM7_ESM.xlsx-4_Genesets_used-Unnamed_187
Caption: the core eTreg cell genes, including BATF, CCND2, CCR8, TNFRSF18, and VDR, (Supplementary Data **4**)  Supplementary Data 4

Genes (257): TRIM21, SMARCA2, INVS, ZFP2, PELO, USP36, GOLM1, ACTN2, NLRP5, KIF18B, RBM22, C12orf43, GALE, SLC6A4, TOP2B, CFAP119, SRGN, ATP6V0A1, TPMT, LLGL1, KLRD1, ANKRD13C, NBEA, LASP1, PIM1, KLHDC2, SLC7A11, CD72, RCSD1, TNFAIP8, TRIM2, RFK, MEGF9, FKBP7, CCND2, GSTT2, TNIP3, ITGB2, DIABLO, RAB43, PTPRJ, FXYD5, TESMIN, CD200, TIAM1, TBC1D5, COL5A1, RPLP0, FBXL14, NCF1, NOSIP, SDHC, SLC19A2, TECTA, UBE3B, GDE1, SEMA3B, FITM1, RHOH, ESF1, RIT1, SEC16A, ECH1, PRAM1, SERPINA11, TM7SF2, DECR2, NPPA, MAPK10, OR2T11, SELENOH, PTH2R, RYK, GOLGA8B, GCH1, TUBB3, ANXA2, ANKRD40, OTUB1, SELENOT, B4GALT1, TUBB2A, C19orf12, HADH, IER3, TFF1, BGN, COL6A1, METTL9, CYFIP1, ERN1, ZFP1, TXNDC12, RAB40B, H2AJ, LIF, ST6GALNAC4, YBX3, FAM110D, DAZAP2, OSR2, USP22, RALY, CTSB, DNPEP, SWAP70, UTRN, PPL, ACP6, PAPOLG, SCD, ARFGAP2, RORA, TASP1, SP1, MBD6, MYL4, PIK3R5, CDK2AP2, IL2, SLC22A2, HSPA5, PAK6, MINPP1, SYT17, MMADHC, PDS5B, ECM1, TMOD2, PRIM2, MED22, IGF2BP1, NABP1, SCGB3A1, TGS1, TRAF3IP2, ZFYVE1, ATP10D, CEP43, OR2A7, ERLN, P4HB, TBC1D8, PKN3, GATD3, SRP14, GEM, ITM2C, KCTD12, ABHD11, GGPS1, HDLBP, GP6, SNAI2, KCNA3, CEACAM1, SRXN1, WLS, SPTSSB, ZNF423, IKBIP, TMEM147, STING1, MTA2, PPP2CA, CENPN, SCFD2, SERP1, TMEM208, MDP1, SMTN, PIGZ, GTF2I, PPP1CA, DYNLT3, ORMDL3, LCMT2, KMT2C, KIR2DL4, PYCR2, DYNLL1, CNEP1R1, NKX2-5, INS, TBC1D22B, PLAU, KDELR1, PLEKHA3, HTT, TAF11, CHPT1, PSMD9, POLR2F, TMEM259, CD160, DYNLT2, THEMIS, NCMAP, RGMB, CCNO, ANGEL1, HOOK2, PAK3, CIAO2A, WDR12, CCR4, DCP1A, FASTKD1, HRK, FUS, AFP, PPIC, MIA2, ARHGAP25, LEF1, PTPRR, INIP, PSEN1, U2AF1L4, AZI2, ZNF329, SEPTIN10, RNF26, KNOP1, CHD7, POLR1E, OR2T6, GSAP, PHC3, QPCTL, METTL17, FAM111A, KMT2E, TLR1, EPN2, GRAMD2B, CLDN1, RNF19B, VPS8, TFB2M, EXOC2, CRYBG3, NAP1L2, SDC2, MPZL2, RNF135, EFHC2, PPM1A, GMCL1, POGK, ZC3H12A, LDLRAP1, NFE2L3, CPTP, C1orf21, CXCL2, ADPRHL1
Column: 41467_2021_22975_MOESM7_ESM.xlsx-4_Genesets_used-Unnamed_188
Caption: the core eTreg cell genes, including BATF, CCND2, CCR8, TNFRSF18, and VDR, (Supplementary Data **4**)  Supplementary Data 4

Genes (252): ZNF281, ZNF589, AIFM1, PACS1, TRIP13, RRS1, PREB, FMNL2, HYAL3, NHLRC1, EBI3, SLC22A17, PDE4DIP, JUND, F2, SIKE1, PPY, RHOBTB1, TFRC, NFYC, SNTB2, DYNLT1, F2RL2, PIAS2, PROCA1, CRYBG1, LKAAEAR1, METTL6, TRAF3, HSD3B7, CXCL2, SNX30, GLOD4, HSD17B1, DUSP3, PXYLP1, DENND2B, KAT2B, ICE1, TRIM11, LGALS3, POLR2K, BIRC2, ANXA4, RTL8B, MRPS18C, FAAP24, TOX2, GATA1, ANKS1A, SUV39H1, TSPOAP1, CHST2, HOXA11, DRAM2, GRAMD1B, TOP2B, PLEKHA1, THY1, KRT24, DENND5A, CYP2S1, RUSC2, RAB8B, KPNA2, PKD2L1, EEF1G, LHFPL6, SLC15A3, PRPH, PCDH7, ACSM2A, RHOC, HAGH, ZFP1, GPR173, ATP2B4, BCAT1, FNBP1, COX6A2, NFATC3, TNKS2, FERMT3, PRKD2, TENM4, RRBP1, CPE, IER3, MYL9, DOCK6, TDRD12, HDC, FAM222A, TLR6, LRRC10B, MSN, ACSS1, RSRP1, RAP1GAP2, FRAT1, ALCAM, NAT10, ADCK5, TTLL4, CASP7, CPPED1, POU5F1B, SPHKAP, B3GNT5, ZNF345, GIMAP6, MMD, PPP3CA, PPP1R13L, PRRG3, LIG1, AGRN, MMP3, C2orf68, P2RX5, ZNF284, FBXO45, PLPBP, DPYD, GIPC2, LRIT1, AFP, WIPF1, GNA11, SERPINA3, POLE4, ABCG2, COPS8, OTULIN, ZFYVE27, AUTS2, EPSTI1, GGA3, GLRB, PARK7, PTPN20, NIPA2, CD80, AXIN2, IZUMO1R, HESX1, HSD11B1L, RARG, PTF1A, ADCY6, TBP, EDEM3, RET, APOL3, SPATA1, PPP6R3, SLC29A3, PAFAH2, C3orf85, NCMAP, ZFP30, CD200R1, AP5B1, NDUFA8, HLA-DRB1, GAD2, CCNE1, GRB14, CD164, CSH2, PSPN, CTSW, LIPC, PAFAH1B2, S1PR1, P2RY14, IDE, UBE2M, ELMO1, GATAD1, SNCB, RAP2B, CD63, CYP2F1, LENEP, CLCF1, SLC6A8, ROM1, CRCP, TAF7, RNF208, CFAP97, CACNG4, ADA, KARS1, HEATR1, TRPM4, ENSA, CHMP4A, SNX2, SERINC3, SNX13, POPDC1, CCDC112, MOCS2, ELOVL6, HOXD9, RAB11FIP4, HINT3, MYO6, PCSK1, TMEM170B, OLFML2A, SLC7A6, CA11, DCTD, DUSP12, VEZT, CHCHD7, CDC40, ANAPC13, TOR1AIP1, CAPG, ZNF768, FSHR, CACUL1, RAB36, DNPEP, SMTNL2, PAM, SPTBN1, HLA-DRA, ICOS, ZNF491, AFF3, ATG14, DYRK2, BBLN, PCBP3, IL33R, AKAP1, APOL6, SUCLA2, GSTM4, MGAT3, SPART, KLHL1, C18orf54, RAB10, MRPL22, CXCL10, ADAR
Column: 41467_2021_22975_MOESM7_ESM.xlsx-4_Genesets_used-Unnamed_189
Caption: the core eTreg cell genes, including BATF, CCND2, CCR8, TNFRSF18, and VDR, (Supplementary Data **4**)  Supplementary Data 4

Genes (246): CRYBG2, S1PR1, ADI1, PSMG2, ATP2A2, LSP1, PFKFB3, DOK1, GNG2, MPRIP, ESRRA, MAPK4, PNP, EIF3M, TSPAN12, RNF145, CDIN1, EYA2, MSN, PEAK1, SPEF1, HSD17B2, MMP24, APBB3, LSM4, PIK3AP1, PLCL2, TRAFD1, KMT5A, FBLN2, CACUL1, ADGB, RIPOR2, TMEM168, ERCC6L, ZMYM4, HOXA1, HPS3, SREBF2, TBL1XR1, GPD1, BLTP2, TMC1, RPS6KA3, CA12, CASP7, TMED6, NXF1, FGL1, VMP1, ITGA6, NEK2, RPRM, METTL17, ITGAV, DPCD, ADPRM, DHX16, PPM1H, ERO1A, SLK, CD99L2, B4GALT5, SIRAL2, GABRR3, NCEH1, CD247, PTPRS, ATAD2B, TXNRD1, STMN2, TOPBP1, SLC20A1, METTL18, GDA, TOE1, ENPP4, MISO1, CSF3R, CLPP, GPR155, ARHGEF2, ARC, CDCA3, DESI2, KCNK5, HCFC2, STAM2, CCNB2, FBXL7, IFITM10, FSAF1, MYO3B, JARID2, MTCH2, GALNT1, MTHFD1, TNF, DUSP4, WDR44, KCNA4, PBK, TXLNA, DSP, PRKAG3, GNG5, PIGV, CCDC66, COMMD3, SFMBT1, IRAK2, GAL3ST4, GJA10, PROK2, NAGK, SGCE, C22orf23, PGPEP1L, GNGT2, APMAP, PLPP5, RIDA, CENPC, ATG16L1, LAMTOR4, IFNA16, FGFR4, SDR9C7, PSD4, SMARCA2, CRYBG1, TIGIT, ZNF239, ATAD3A, SPRY1, MMS22L, PPFIA1, SULT2B1, F5, ICOSLG, ASXL1, QRSL1, TMBIM1, CDT1, WDR62, PSD3, LASP1, CCDC81, ALCAM, ISM1, LY96, LDB2, DOK3, NR3C2, PUSL1, BIRC3, RCAN2, WIF1, LRRC17, TMEM176B, GUCD1, NHS, RHBDL2, IDI1, RBL1, CD34, NR1I2, ZNF217, RNF24, STARD10, ZNF764, DUS1L, IFIT2, ZNF331, UBL3, WDR41, MRPS25, VAMP5, INCENP, KIAA0319L, FKBP4, MTF2, PXDC1, SOX14, NAAA, KLHL17, P2RY10, REEP4, PIK3C3, TAPBPL, RMI1, IL18BP, FIG4, EXT2, IVL, TOP3B, NOTCH2, NBEA, CCDC69, CXCL10, CCNB1IP1, ABHD5, BCKDHA, LONRF1, GIMAP7, NMRK2, PRR13, LTA4H, C1orf141, ERLEC1, MET, CLN3, DIPK1A, SH3BP5L, RAD1, JPT1, ACOT9, TBK1, PID1, CD86, ZZEF1, BAZ1A, CBX6, RAB40C, PLEKHB2, MAX, UCK2, FBXW5, MCM3AP, GTF2IRD1, COX4I1, HNRNPA3, ATP11B, ECI1, HMG20A, SHD, NCLN, RFK, RPL7L1, MPP1, SGSH, TICAM1, DHX8, C3, LYRM9, YPEL2
Column: 41467_2021_22975_MOESM7_ESM.xlsx-4_Genesets_used-Unnamed_190
Caption: the core eTreg cell genes, including BATF, CCND2, CCR8, TNFRSF18, and VDR, (Supplementary Data **4**)  Supplementary Data 4

Genes (253): ELF1, SC5D, GATC, GCKR, MGAT4A, TBC1D17, SLC16A3, SPINT2, TLR5, WBP11, SGCE, RBMXL1, VPS28, BTG3, NEFH, CACFD1, MDFIC, IL1RAP, RNF14, PRG3, ZFAND3, LAPTM5, SEMA4A, TUBA1B, ARIH2, TRAPPC1, PNPLA7, OSBPL9, ZBTB35, KPNA6, DHCR24, RAB43, CENPF, CD52, PITPNC1, APEX1, UBA2, NDUFA8, BLNK, PCYOX1, SCML4, MARVELD1, MMP9, TEX26, TRABD2B, ILRUN, AGER, AGPAT2, SLC25A29, S100A9, ATP6V1E2, ANKH, INPP4B, FAM76B, FLT3LG, LIMS4, HOXC10, GPX1, ARHGAP29, MAOB, SMARCA2, MCPH1, POLR1C, PTGER4, TMEM179B, IQGAP3, GDF3, MICAL2, IRF4, CDK5, MSX2, ANKRD26, CBX5, PRR13, SCN8A, PLAC9, PAK4, PUS7, RGS17, ZBTB39, DICER1, RAPGEF6, ZNF202, SYNPO2L, EPYC, NDUFA9, PCDHGA11, PIP5K1B, PSMD1, COL1A2, REEP4, TMCC3, ZNF236, BAZ2B, HAPLN3, USF3, SCN11A, TNRC6A, PI4K2A, RPL3L, PSMA3, CD302, KRT13, DHRS7, AP3S1, ENTPD4, CRACDL, SDHAF1, DRC1, MED17, GGN, CHDH, PELI1, EIF3F, DPEP1, RPS4X, SPAG5, RETN, SORL1, MS4A10, SLC25A32, MNDA, IMPDH2, BFSP2, HEXA, ACOT9, IL15RA, FSD2, E2F7, GATA3, MTHFD1L, KLLN, PERP, KLRD1, AK7, ZNF331, PPIP5K2, PHLPP2, PSMA6, NUMA1, TNF, AGPAT4, CSTB, CDR2, BPIFA2, MYH9, SRGAP3, JOSD1, H1-0, ZBTB18, MRPL14, SCAMP1, MAN1A2, TTC39C, RPL14, EXOC1, SLC25A51, BAG3, PHLDA1, RANGAP1, CCDC28A, PIK3CA, ASB11, PEAR1, HNRNPLL, RAPGEF4, TUBB6, PARD3, PRSS23, SPACA4, MN1, LGALS3, MCCC2, EIF4E3, MYO9A, N4BP2, MMS22L, ADIPOR1, ARL5A, POP7, LSS, LRRC8D, NFKBIA, CBL, FBXW9, ZNF496, ATG14, CEP164, PPP2R5A, IGLL1, ID4, GFM2, DNAH1, DPYD, NPTN, TMEM161A, SLC22A2, PCED1B, CORO1A, SCN1B, DYRK3, OPTN, GNGT2, HTR5A, CACNB4, THBS1, GPR155, TBC1D5, ULBP2, NFKB1, STIM2, TMCO1, CCDC6, PPP2R3A, OVGP1, SMOX, MESD, OR7A5, DENND5A, FZD4, ADAP1, TMED2, TMED3, DYNC1I2, ABHD10, RFPL1, RALGPS2, PLCB3, CYB5R4, GSK3A, CD200R1, FAM78B, MNAT1, ABCA12, HELLS, NCALD, KCTD18, IMPG1, GUCY1A1, CDH5, NDUFS3, NID1, GLTP, KCNN4, CHMP5, ZBTB25, PHF10, WDR55, SPAG9, GCAT, ZDHHC18, CYTH3, BICD2
Column: 41467_2021_22975_MOESM7_ESM.xlsx-4_Genesets_used-Unnamed_191
Caption: the core eTreg cell genes, including BATF, CCND2, CCR8, TNFRSF18, and VDR, (Supplementary Data **4**)  Supplementary Data 4

Genes (250): NSMCE1, CPTP, SESN3, FOXP1, DGKZ, SERPINF2, PIP4P2, ANKDD1B, CD300C, PSD4, KLHL6, MST1R, TRIM56, PQBP1, FUCA1, TMEM43, SPINT2, P4HA2, LIF, SERPING1, GABARAPL1, BSN, MYC, CAPG, STARD5, ACOT2, KIAA0930, POLD4, ENKUR, CRY1, GFRA3, NAMPT, BTN3A3, PTPRZ1, OXSR1, NOP58, RASGRP2, PSME1, PRDX4, KIF2C, RNF125, ENPP4, CLEC4D, HEY1, NFKBIA, ZFP1, IL4R, FLT3LG, PHIP, IBSP, CD14, CEP250, FLVCR1, SNX4, PDE4A, SKI, NTNG2, PHF13, TSPAN14, ZCCHC14, COA5, CA2, RGPD5, RWDD1, DSE, CENPI, MIS18BP1, KDM4C, FNDC3B, USP18, AVL9, MT1E, BCL2L11, SLC11A2, SLAMF1, EFL1, FOSL1, SUPT16H, TRABD2A, EDIL3, PMF1, PAPSS2, FCER1G, MAF, POLE2, FUCA2, GSTO1, GUF1, MDFIC, FBXO28, SPEF2, MAOA, TSLIG2, AK8, CREBRF, APOO, B3GAT2, TEAD4, FARP1, POU4F3, TEX14, TMEM169, FUT9, NFE2L2, IFNAR2, SLC1A2, S100A10, SREBF2, KCNK12, FAM163B, CNIH2, MT3, RFXAP, PADI2, EIF4G3, ATP2A1, KMT2C, TMEM109, NINJ1, SLC6A17, HNRNPF, HRH1, BTF3, FRRS1, AP1S2, NAB1, CHD7, SLC22A6, ALG1, SERPINB13, MS4A6A, EXO1, RAD51D, TEFM, SCN11A, MAP2K6, WIPF2, FXYD6, CCSER2, GSDME, ZC2HC1A, STARD10, RELCH, TBCA, CLXN, SLC39A4, PTPN1, SPTLC3, SEMA3D, HLA-F, TSGA10, CKS1B, ACOT9, URB2, UNC93B1, CCDC126, PSMA2, AKAP12, LAPTM4A, PECR, PUM2, C3orf70, PRKCQ, GEMIN4, FHIP1A, MAN1C1, SERPINA6, SEMA6D, NDEL1, KLRD1, SLC35A5, PLAU, MED22, ASB13, PF4, SDE2, MKRN1, CEACAM4, HCFC1R1, SOX17, BCAS1, DENND1A, CLCN4, FHL1, WASF2, GRAMD1C, SLC6A7, ZMYND8, AFM, DPEP1, FAH, ITGA2, RHOQ, IL33R, TAC1, NEMP1, COX6B1, PNMA8A, CENPE, SRRD, PPFIBP2, GMNC, CTDSP2, SSPN, ZKSCAN5, SAMD9, IL12A, FRMD4B, ARHGEF6, CYP1B1, CPPED1, HOXA5, ITGA3, SLC35D4, ST6GAL1, IRX1, TNNT1, NDUFAF4, ZFP41, ARHGAP21, PPP2R1A, PROS1, ATP6V1E2, SERPINF1, SUZ12, DUSP5, ELP5, DOP1B, CDCA3, IRF6, CD274, TSC22D1, CGGBP1, CNDP2, KCTD11, ELK3, TMIGD2, KIF18A, TRPC5, CRMP1, VPS9D1, DYNLL1, EPM2A, RNPEPL1, GET1, TBC1D22A, TRIM38, PORCN, MOK, TANC1
Column: 41467_2021_22975_MOESM7_ESM.xlsx-4_Genesets_used-Unnamed_192
Caption: the core eTreg cell genes, including BATF, CCND2, CCR8, TNFRSF18, and VDR, (Supplementary Data **4**)  Supplementary Data 4

Genes (251): ERLN, GALNT3, NCOA1, HOOK2, PEAR1, DAXX, ME3, ZNF652, STEAP1, IDO1, FASTKD2, ALAD, NFATC2, KICS2, MTMR14, FOXP3, KMT2C, CYP4F3, KARS1, RASD1, HACL2, DOK3, OLAH, ATOX1, ABLIM1, SMAGP, NFIL3, MAP4K2, ARHGAP28, C2CD5, MMP9, TNS4, CHN2, PREB, SRR, HADHB, PNMA8B, SMAD3, PCYT2, MTMR1, DHRS1, ELK3, TRIM59, RPL35, GPR85, KRT6A, PPA1, GLO1, CEMIP2, ZSCAN30, CCDC88B, EEPD1, SPEF2, MAD1L1, SKP2, DMBT1, SERPING1, NUSAP1, ARIH2, ETV3, SPRED1, CILK1, PEA15, CPD, PML, FLCN, IGF2, FAM53C, CLEC3B, DLX2, MAP3K1, LRRFIP2, IKZF2, RAB9B, MCAT, LRG1, WEE2, STATH, ZUP1, CHML, IL1RN, ATP5MF, INTS10, RETREG3, P2RY11, DEPDC1, PSEN1, CCND1, TRIM69, PPP2CA, ANTXR2, EEIG1, GGCX, MYO1E, DPP4, GADD45G, TMEM165, WARS1, DUSP4, TPPP3, MSH6, GYPC, SLC35A1, EXO5, UBE4B, PHKA1, CALHM2, PIM1, FAIM, RNF5, ZCCHC18, IRAG1, ST3GAL6, KIF3A, TOLLIP, YPEL3, GCNT1, MFSD6, IFT57, ATF5, GMCL1, KLC1, ADCY7, APLP2, VIPR1, AGPAT2, AHR, PTPMT1, CASP1, STAM2, LCLAT1, EAF2, SH3BGRL3, TCHP, TGFBI, CCDC141, FOXRED2, TANC1, HMGN3, SLC17A7, COX18, HABP4, SNTB2, PMPCA, IGSF8, HILPDA, CDC42EP4, PPP4R3A, MFSD8, B3GNT5, ACSS2, PLOD3, PRDX4, TTC3, ARHGEF10, GFPT2, EHD1, AP5B1, HBP1, SERPINB6, WNK1, UCK2, BRD8, TMPRSS6, HSPH1, TSHB, TPP1, DOK1, POLR1B, CRIP1, PGM2L1, LRP6, CRADD, PTBP3, TMEM223, CFAP36, PARVA, NUDT19, RGS1, FOXO1, MX2, SLC33A2, MAP7, PLAAT2, GPRIN3, CRABP2, TRIML1, GALNTL6, GLA, WDR25, CORO2A, FGL2, FAU, HEATR1, SYS1, LYSMD3, STX1A, XBP1, KLHL21, LONP2, ATF7IP2, SLC25A16, MMADHC, MORF4L2, PRDM1, ASF1B, RPL26, SCAMP1, SSBP2, EMC7, TRPV3, TAGAP, HRAS, SLC7A4, SGO1, NABP1, ARF3, CD200, FOXD2, AR, OS9, WRN, CXXC4, PPP2R2A, RAB11FIP5, SV2C, GDPD3, HACD3, CARD19, MOB1B, SMYD2, CLTC, DCAF11, STAP1, TRIM4, DPYS, USP16, ATP5F1D, EVL, MS4A6A, OSBPL3, BACH2, PRKX, GALNT8, ARHGAP5, PNPT1, HNRNPU, NOP58, COMMD10, FANCB, PDZK1IP1
Column: 41467_2021_22975_MOESM7_ESM.xlsx-4_Genesets_used-Unnamed_193
Caption: the core eTreg cell genes, including BATF, CCND2, CCR8, TNFRSF18, and VDR, (Supplementary Data **4**)  Supplementary Data 4

Genes (249): SCN8A, CAPN10, SMIM13, SRSF12, CCT6A, MTPN, PFDN1, SMYD3, GBP5, METTL8, MARCHF5, OAS2, ENTPD4, CCT3, FOSB, GSTO1, GLE1, P2RX4, DNAJC28, CHKB, SEPTIN8, PTPN22, WASF3, CDK17, PAG1, SNCA, NEFM, LIPA, TNFRSF13B, REPIN1, CCN4, C1orf53, DHX16, CLDND1, NSUN2, ITGB2, HAVCR1, NXT2, LAT2, C3orf80, ULBP1, PPM1K, PAFAH1B3, MYO3B, KIFBP, SUCO, CYTH3, TRIP10, TLE4, NTRK3, PRAMEF12, NOP14, TOR4A, MEPCE, IFT172, GKAP1, PIK3R3, RMP64, MACROD1, B3GALT4, PPP3CA, RORA, MTSS2, RGL1, BCAP31, PROM1, VNN2, CCDC28A, DNASE1L1, GPSM2, PNRC1, PRKACB, KBTBD11, RSPH1, UXT, EPN2, TRIP12, CLCN7, WRN, OTUD5, EEF1B2, CMAS, TNFRSF1B, NIBAN3, CBLB, CDCA7, ARHGEF1, GCSAM, MYB, SGO2, TGFA, BRWD1, ELOA, ZIC4, ATP9A, ACSL5, VPS37C, TIMP3, RANBP9, RGS16, ATP13A4, CPLANE2, RAPGEF6, POU4F2, RNMT, MISP, CNDP2, SLC35F2, PEX16, PPM1L, SIRT3, FCSK, TRAPPC10, MMP12, COX16, SLC9A9, TIMM17B, RAD54L, ROMO1, PTEN, ADCY6, RBM20, PABPN1, PDZK1, CFAP251, DNAJB1, PLAG1, TLR1, KRT222, MIA3, IL33, PYGB, SORBS3, ITSN1, PSTK, FANCC, ARID3B, KCTD7, PWP2, RNF19B, ARHGEF4, MGAT5B, HOXA2, MRFAP1L1, ST3GAL4, H6PD, SLC19A1, ERP27, SIT1, PANX3, HPGDS, SPSB2, IGFLR1, RAB32, ZNF48, IFI44L, MEST, POU5F1B, MNDA, CAST, CDIPT, GABRA2, PSCA, AP3M1, PLK4, NFKBIB, CEP20, GPR18, WNT5B, ZNF536, ARIH1, PSMB6, SH3BGRL, PGAM1, S1PR5, FAM114A2, CCNC, SUSD1, RFX5, CACNA2D2, DDX5, GOLM2, GSX2, ZC3H13, SF1, CNPY2, GSS, CXXC1, TCF7L1, B4GALT1, CR1L, TRIP4, NPY5R, DPT, SLC6A15, HSD17B8, BRD7, STXBP1, NRP2, CD93, CTHRC1, WARS1, AFG2B, SLC39A6, SRPK3, OSBPL11, ASTL, ABCD4, MTMR1, CUX1, YOD1, NKX3-1, IQCB1, DBI, STXBP6, ZBTB14, MRPL37, CEP44, RBM38, UEVLD, GFRA1, ASAH2, SMARCA4, C6orf62, NTAN1, BTC, TTC16, NUSAP1, MAP3K20, BMP7, EMID1, ZNF428, RABL2A, COL27A1, PDLIM2, PROM2, RBM15, TMEM154, SLCO4A1, FREM3, MTMR7, ZEB1, CPM, TRIM69, HELZ, ICAM1, BLTP3A, DIAPH2, RSAD2
Column: 41467_2021_22975_MOESM7_ESM.xlsx-4_Genesets_used-Unnamed_194
Caption: the core eTreg cell genes, including BATF, CCND2, CCR8, TNFRSF18, and VDR, (Supplementary Data **4**)  Supplementary Data 4

Genes (243): ZC3H7B, FZD5, GABARAPL1, GP1BB, PTP4A3, SMC4, EGFL7, THOC7, CASP6, PARP3, TRABD, KMT5B, LMF1, PDCD1, PPP1CB, CD70, CZIB, MPC1, LNX2, LCAT, CCDC57, RSPH9, RCC1, OAZ3, SLC9B2, FRMD4B, PLD2, NHP2, EIF3E, RWDD3, EMC9, SERPINI1, GPR87, WDR12, UTP6, FAM161B, PKP2, MLYCD, TTC39C, CTSC, DDC, ESM1, ZNF385B, SGK1, RAP1B, SERINC1, SNRNP25, MAP3K8, NYAP1, XKRX, AHSP, ZNF736, LRRC61, ASTE1, DESI2, PROCR, ZBED5, SSX2IP, RBCK1, HEPACAM2, NCALD, TICRR, LRRC59, SLC24A3, FERRY3, LSM6, SOX5, OSBP2, OAS1, NKX6-1, STARD8, C19orf12, ATP1B1, TGFBR1, TIMM10, JAKMIP1, GPR149, ATG3, SRP54, SAMSN1, MUC4, CCT7, CYFIP1, STAMBP, LCN2, PLIN5, SIDT2, COL5A2, OAF, TUT4, ATXN1, CHTOP, PLP2, MEF2D, IRF4, HYOU1, CREM, DHX33, PPP2R1B, CD247, YWHAZ, CLK4, ADGRE5, DAGLB, SF3B6, LMO7, PPM1B, RSPH3, KANSL1, OSBPL9, CMTR1, CERK, SKAP1, IFT27, ABL1, MAP4K3, GNG4, SUSD4, NFYB, IL17RB, DDX39B, TRAFD1, LMO4, HNRNPK, PITPNM2, KIAA0232, IL4, PRRT4, RHOF, GZMH, HERPUD2, IDS, ISG20, FBXO10, GMPPB, AMACR, NGF, SYNE1, RIN2, MVB12B, ARMC7, WEE1, CD300LF, SCAMP1, PRKX, IL16, QNG1, DIDO1, MAFF, FANCE, GLA, ZFP36L1, PSPN, FNDC1, APPL2, CHD5, TEKTL1, ITPRID2, TACSTD2, SIGLEC9, SLC12A6, CCIN, MRPL42, CREG1, CBLB, PURG, ADAM2, IFT56, HNRNPA2B1, CKS2, FUNDC1, C1GALT1C1, KIF11, TMOD4, SLC9B1, FEM1A, TLR1, LBP, PPHLN1, INTS6L, GFER, IREB2, MYH9, BSCL2, AKAP7, FZR1, TMEM14B, INSIG1, NXT2, GTF2E2, KLF17, PPP1R11, GABRR2, MARVELD2, RIC8B, RASSF5, NAPG, CDCA2, MAP2K1, IBTK, GRIPAP1, UGDH, ADGRG3, SLFN12L, CGN, WNT7A, MATCAP2, S100A11, ATP6V1G1, CTPS1, DNMT1, RNF38, SLC6A1, LAMA4, STAMBPL1, GGA2, TMEM106C, CNN3, TRIM13, ESR1, RBMX, REEP2, CEP131, NCF1, CLK1, PDE6G, MAN1A2, ADSS1, LEPROTL1, NEMF, RAMP1, ATRN, WFS1, ATP5MC1, SEPTIN6, BCL6B, TMEM126A, STIP1, PSMB9, TRIM17, MAPK3, GTF2H1, AP4M1
Column: 41467_2021_22975_MOESM7_ESM.xlsx-4_Genesets_used-Unnamed_195
Caption: the core eTreg cell genes, including BATF, CCND2, CCR8, TNFRSF18, and VDR, (Supplementary Data **4**)  Supplementary Data 4

Genes (239): SACK1F, GTF3C6, PDXDC1, BAG5, LAMC2, PPP4R1, SLBP, PSKH2, TNFRSF8, PHC3, DDIT4, FNDC3A, UAP1, PDE3B, MBTPS1, PYHIN1, SOX10, NUDT1, ADAMTS19, HLA-C, PTPN18, NUSAP1, ZNF329, TRMO, KIF22, DYM, SNAPC5, EHMT2, SLIRP, GPM6B, FSD1L, PHYHIP, RTL6, SULF1, ATP2A2, NTAN1, IL17RA, SEC14L2, EDEM1, ABI3, PML, LGALS3BP, VOPP1, UBE2N, CARS1, PPP4R2, CEP15, WNT10B, ACKR1, FAM217B, RARS1, RXRB, RAB2B, RAB39A, IL21, MFAP2, GHR, SLC25A46, CENPH, WDR41, FAM76B, SEPTIN8, DFFA, BSPRY, VCAN, MMP13, PAK2, KCNMB4, RBKS, HAS3, DUSP5, COPA, ZBTB44, IER5L, CDK2AP2, HEG1, SESN1, PAK1IP1, PSMB10, ADPGK, SMC4, DEXI, PLSCR3, IL33, CELSR1, SHLD1, BMI1, PMP22, BUD31, TDRP, PHF6, PORCN, TAF8, EPCAM, PLAAT3, CD9, FOXE3, PLIN4, RNF19B, PAPOLG, MIF4GD, GET4, LRRC42, ZMAT3, TRIM26, PPL, LANCL2, ZEB1, FLYWCH2, TNS3, TRIM14, TGFBRAP1, ME1, SART3, CAPSL, GPD1, TMEM179, APPBP2, STK16, TASOR2, CFAP68, LDLRAP1, C6orf141, HILPDA, ZFAND2A, PRMT3, SRF, FAM78A, KLHL25, BRF2, UBTD2, PAFAH1B3, PLPP5, ZNF107, MMADHC, LMNB1, NAA38, TRIM21, PPFIA4, CTSV, LY6E, APOF, MBD2, LHX1, PPM1H, PYGL, DOCK3, SI, NDUFV1, PPOX, IL5, PPP1R14B, HPGD, USP47, IFIT2, KLHL18, RHOC, APOL3, CDHR3, KIF18A, ATP2C1, CD52, FOS, KAZN, HNRNPLL, BCS1L, LGR5, NPM1, RIC8A, TXN, SLC16A8, RANBP10, EXOC5, FAM181B, PMEL, TP53TG5, B4GALT3, UBE2D1, CTSC, GGT1, PARM1, LAMB4, MYPOP, HAUS7, C18orf21, PUM1, IL10, CARMIL1, RAB9A, BACH2, ZFP36L2, IPCEF1, TMEM121, CX3CR1, WASF2, SLC48A1, COMT, FBP1, SENP6, ING5, APEX2, GIMAP8, MBNL2, CUTA, GZMK, ZNF217, PRC1, STOM, FXYD7, SEC61A2, MRPL9, CSTB, TAB2, SNTG1, PDE1C, FIGNL1, MREG, DAD1, SLC25A17, SH3GL2, ANGPTL4, GPR15, CCNQ, PLGLB1, ARHGAP45, PUS3, PNP, FCRL1, LGALS9B, MEX3B, IL19, FRMD4B, PPHLN1, PENK, ZDHHC2, JCHAIN, PHLDA2, GMFG, KCTD17
Column: 41467_2021_22975_MOESM7_ESM.xlsx-4_Genesets_used-Unnamed_196
Caption: the core eTreg cell genes, including BATF, CCND2, CCR8, TNFRSF18, and VDR, (Supplementary Data **4**)  Supplementary Data 4

Paper: PMC8113485 (part 17 of 23)
